Paper: PMC2621078
Gene lists read by software from the paper's tables and supplementary files (Rummagene). Names were converted to human gene symbols, whatever the organism studied; row order is not kept.

Column: cin-6-0147-s6.doc-0-Gene
Caption: and a mitotic regulator (PLK4), are consistent with the mitotic function of Kinesin-5i (see **Supplemental Table 2**)
Genes (48): AMFR, ARFRP1, ARPC3, ATP6V1B2, AURKA, CCND3, CDC42BPG, CDC45, CDK16, DDX50, DLGAP5, DYRK2, ESR2, FANCG, FURIN, FZD2, GRK4, HSP90AA1, ITSN1, KCNA7, KIF13B, KIF15, LBR, LMTK2, MAST3, MSH3, MYBL2, PAWR, PEPD, PKD2L2, PLK4, POLR2F, POLR2K, PRP4K, PRPS2, RRM1, SHC3, SIK2, SLK, STAT3, STK35, STK36, STRADB, SULF2, TPX2, UBE2Q2, UBE2U, WNT2

Column: cin-6-0147-s7.doc-0-Gene_Symbol
Caption: those on the q arm of chromosome 20 (Fig. 1D, p-value = 8e−17, see **Supplemental Table 3**)
Genes (381): AAR2, ABHD12, ACOT8, ACSS1, ACSS2, ACTR5, ADA, ADAM33, ADISSP, ADNP, ADRM1, AHCY, ANGPT4, AP5S1, APMAP, ARFGAP1, ARFGEF2, ARFRP1, ASIP, ASXL1, ATP5F1E, ATP9A, ATRN, AURKA, B4GALT5, BANF2, BCAS1, BCAS4, BCL2L1, BFSP1, BLCAP, BMP2, BMP7, BPI, BTBD3, C20orf141, C20orf144, C20orf204, CABLES2, CASS4, CBFA2T2, CBLN4, CCM2L, CCN5, CD40, CD93, CDC25B, CDH22, CDH26, CDH4, CDK5RAP1, CDS2, CEBPB, CENPB, CEP250, CFAP61, CHD6, CHGB, CHMP4B, CHRNA4, CIMIP1, COL20A1, COL9A3, COMMD7, COX4I2, CPNE1, CPXM1, CRLS1, CRNKL1, CSE1L, CSNK2A1, CST1, CST11, CST2, CST3, CST4, CST5, CST7, CST8, CST9L, CSTF1, CTNNBL1, CTSA, CTSZ, CYP24A1, DDX27, DEFB119, DEFB126, DEFB127, DEFB129, DHX35, DIDO1, DLGAP4, DNAAF9, DNMT3B, DNTTIP1, DOK5, DPM1, DSN1, DSTN, DUSP15, DYNLRB1, DZANK1, E2F1, EDEM2, EDN3, EEF1A2, EIF2S2, EIF6, EMILIN3, ENTPD6, EPB41L1, ERGIC3, ESF1, EYA2, FAM110A, FAM217B, FASTKD5, FERMT1, FITM2, FKBP1A, FLRT3, FOXA2, GATA5, GDAP1L1, GDF5, GID8, GINS1, GMEB2, GNAS, GSS, GZF1, HAO1, HCK, HNF4A, HRH3, HSPA12B, ID1, IDH3B, IFT52, INSM1, ISM1, ITCH, ITPA, JAG1, JPH2, KCNB1, KCNG1, KCNQ2, KCNS1, KIAA1755, KIF16B, KIF3B, KIZ, L3MBTL1, LAMA5, LAMP5, LBP, LSM14B, MACROD2, MAFB, MANBAL, MAPRE1, MATN4, MC3R, MGME1, MIMS2, MKKS, MMP24, MMP9, MOCS3, MRGBP, MROH8, MTCL2, MTG2, MYBL2, MYH7B, MYL9, NANP, NAPB, NCOA3, NCOA6, NDUFAF5, NELFCD, NFATC2, NFS1, NKX2-2, NNAT, NOL4L, NOP56, NPBWR2, NPEPL1, NSFL1C, NTSR1, NXT1, OGFR, OPRL1, OSBPL2, OSER1, OTOR, OVOL2, OXT, PABPC1L, PAK5, PANK2, PARD6B, PAX1, PCIF1, PCK1, PCMTD2, PCNA, PCSK2, PDRG1, PDYN, PFDN4, PHF20, PI3, PIGT, PIGU, PKIG, PLAGL2, PLCB1, PLCB4, PLCG1, PLTP, PMEPA1, POFUT1, POLR3F, PPP1R16B, PPP1R3D, PRND, PRNP, PROCR, PRPF6, PSMA7, PSMF1, PTGIS, PTK6, PTPN1, PTPRA, PTPRT, PXMP4, PYGB, RAB22A, RAB5IF, RAE1, RALGAPA2, RALGAPB, RALY, RASSF2, RBBP9, RBCK1, RBL1, RBM12, RBM38, RBM39, RBPJL, REM1, RGS19, RIN2, RIPOR3, RNF114, RNF24, ROMO1, RPN2, RPRD1B, RPS21, RRBP1, RTEL1, RTF2, SALL4, SAMD10, SAMHD1, SCAND1, SCP2D1, SDC4, SDCBP2, SEC23B, SEL1L2, SEMG1, SEMG2, SERINC3, SGK2, SHLD1, SIGLEC1, SIRPA, SIRPD, SIRPG, SLC13A3, SLC23A2, SLC24A3, SLC2A4RG, SLC35H1, SLC52A3, SLC9A8, SLCO4A1, SLPI, SMOX, SNAI1, SNAP25, SNPH, SNRPB, SNRPB2, SNTA1, SNX21, SNX5, SOX12, SPAG4, SPATA2, SPATA25, SPEF1, SPO11, SPTLC3, SRC, SRSF6, SRXN1, SS18L1, SSTR4, STAU1, STK35, STK4, STMN3, STX16, SULF2, SYCP2, SYNDIG1, SYS1, TAF4, TASP1, TBC1D20, TCEA2, TCF15, TCFL5, TFAP2C, TGIF2, TGM2, TGM3, THBD, TM9SF4, TMEM230, TMEM74B, TMX4, TNFRSF6B, TNNC2, TOMM34, TOP1, TOX2, TP53INP2, TP53TG5, TPD52L2, TPX2, TRPC4AP, TSHZ2, TTI1, TTPAL, TUBB1, UBE2C, UBOX5, UCKL1, UQCC1, VAPB, VSTM2L, VSX1, WFDC2, XRN2, YTHDF1, YWHAB, ZCCHC3, ZFP64, ZGPAT, ZHX3, ZMYND8, ZNF133, ZNF217, ZNF334, ZNF335, ZNF337, ZNF343, ZNF831, ZNFX1, ZSWIM3
